Paper: PMC13000244
Gene lists read by software from the paper's tables and supplementary files (Rummagene). Names were converted to human gene symbols, whatever the organism studied; row order is not kept.

Column: 41467_2026_69269_MOESM3_ESM.xlsx-TableS9-Unnamed_25
Genes (1366): B3GNT3, DNAJC3, MRPL55, PTPN7, PCSK9, MYO1D, NOM1, RFX8, SLC16A6, WDR17, RIOK3, SERPINB1, OSGIN2, SETX, FCGR2A, ASB2, GNS, SYF2, LRRIQ1, SIGLEC12, POLQ, IYD, PNMA5, SYT8, CNOT12, AOAH, TTC24, DENND5A, RBM20, CYP2C9, MYOT, SETD5, KANSL3, DSC2, CEP152, OSMR, FANK1, SLC22A31, MMP8, MUC7, LAMA2, SLC11A1, GM2A, GUCY2F, TMEM245, NKAPL, RAG1, PLXDC2, SATB2, AKR7A2, ZNF264, TSLIG3B, LRPPRC, ZNF10, RAB3GAP2, TTLL5, PTPN4, CEP128, DOK3, REV3L, OR4K14, TMED8, ABCF3, HEATR6, THAP9, CCDC175, ADGRG7, L1TD1, TMEM144, FARP1, FASTKD3, EPG5, PLEKHG6, KARS1, ZC3H11D, SDE2, MYH13, ZNF221, EPRS1, BIN2, TTF1, COL28A1, USH1G, EXOSC9, OR10R2, ZNF454, ANKIB1, CSN2, KLRB1, CKAP2L, KLHL40, NPAP1, IRAG2, HERPUD2, FEM1A, VARS1, KCNH8, SLC26A4, PLBD2, PKD1L3, LETM1, DCLRE1A, TET2, SCN7A, HERC5, CXorf66, CCDC60, ATAD2B, GSDMA, KDF1, NRSN2, RECQL4, GUF1, RBM12B, TBXAS1, RTTN, BPIFC, ZWILCH, DBF4B, ALG9, MMP14, CNST, CRYBB3, EPOR, ANKRD31, AKAP13, TNS3, LRRC17, NAPEPLD, GC, ZC3H12D, BDP1, MYRFL, EFCAB5, PRMT3, ZNF488, PROX1, NDUFA11, BID, POC5, KLK2, ABCA12, POGLUT2, N4BP2L2, DIS3L2, SEMA4C, KCNK18, DCST2, OR52N5, ZNF670, BECN2, SPHK2, PKD2L1, ATG2A, ZNF841, RGS14, ZNF497, PMFBP1, GPR107, EFHC1, ABCC3, CFAP206, OR13C8, SOWAHA, SPTBN2, OR8S1, RBM43, SHF, TMEM168, WWOX, MAGEB3, GPR179, LRRC8E, CFAP210, TTLL9, RAD51AP2, FSIP1, ARVCF, SETD4, MMRN1, NPR1, CHFR, MAGEB18, DLAT, ADAMTS6, SSH1, MEGF11, NADK, OR2G2, CCDC71, ZNF708, MANEA, RELL2, ZNF878, DNTTIP2, RANBP2, OR4K5, ARHGEF15, SPAG5, SKIC2, CCDC88C, CIMIP1, SYNE2, TNS2, TDRD15, TASOR2, OR6C68, USF3, ZFR2, SERGEF, OTX2, NRK, ACKR2, ACBD4, HADH, ABHD15, UBAP2, NHLRC2, C3orf62, CARNS1, BRWD1, DNAH11, LAMB1, ZHX3, CCDC178, PFAS, DDX54, SETDB2, HIVEP3, KLF5, ADNP, HNRNPUL1, SHANK2, TSKS, BCHE, LLGL1, COBL, SLC23A1, TIGD2, DOK4, ZNF311, OR52H1, RASGRP1, NCAPG, CDPF1, PRMT2, ARGFX, ZNF536, FNDC3B, SIRAL1, TSLIG1, SLC6A5, AGBL2, PPP1R12B, XRCC2, RBM44, SMG6, NSL1, TSC1, HPDL, RNFT1, ZNRF3, CCT8, GAB1, AKAP9, TRUB2, SLC5A3, OR52B2, WDR6, USP33, SEMA5B, SHPRH, WNT8B, CREB5, AKNAD1, MMADHC, SAMD3, TCP11L2, MIB2, DDN, IL12A, GLMP, DENND2C, GPR151, FGL1, OVCH2, ZFHX4, SPATA31H1, OR51B4, TMEM266, ARFGEF2, MDN1, ZIC4, TRARG1, CT45A1, SPDL1, SPEF2, EFCAB7, AGBL3, AHI1, PLBD1, INKA1, NOP2, MYG1, NEUROG3, CEP70, LMBRD1, ZBTB32, RAET1E, ZNF408, OR4C11, XPC, OR5D14, CX3CR1, OR5K4, SIK3, KDM7A, TMEM135, FBXO34, OR1J1, PLD3, PLEKHM2, CEP131, CCNP, NETO1, SLF1, PTTG1IP, TRUB1, MAN2C1, GPR148, RBM6, MCOLN2, RASEF, SLF2, DSE, SRRM2, DSG2, PTPRQ, ACOT4, STARD9, RNF175, TIAM2, ADO, PTPRH, MRPS2, MESP2, MOCOS, GRK1, SLC35F5, DDIAS, F2RL1, MRGPRG, S100PBP, ZNHIT2, SMAP1, CWH43, KIR3DL3, TTBK2, RMND1, FIGNL1, ZNF507, ZNF790, UROC1, SRSF4, OR7G3, XIRP2, GLP2R, ERICH3, BRD3, PNLIPRP3, OR6K3, STK33, MYO9A, STXBP4, CORO1C, USP37, PROB1, SALL2, MATK, HMGXB3, SMARCAL1, GJA10, OR5M11, OR2Y1, OR2L13, SYMPK, OR2W3, COLEC12, RNF180, ZNF195, VWA3B, CMYA5, LTN1, FAM111B, ASB16, IFNE, TNFRSF10B, FAM193A, CHRNA10, NDFIP2, FTMT, TBCCD1, TTLL2, PLCE1, HPS5, PTPDC1, TOPAZ1, ADAM29, MAP3K6, TTC23L, ASB17, GPR75, IPO4, PLEC, ANKRD17, CRYBA2, BCAS3, GABPB2, BLOC1S6, FBXO43, OR52K2, GDF3, RMDN2, SMPD1, CFAP44, LIPA, POLA2, PIGM, VEZT, OR10G8, KCNH7, LPIN2, POU2F2, COL24A1, MTDH, TELO2, SYNDIG1L, TSBP1, MUC15, RBSN, NAA25, PABPC4, ALDH1L1, CYB5D1, HEPHL1, PAPPA, CFAP157, LAMA4, KCNRG, ZNF24, TNFAIP3, CRYM, ESRP2, TTC29, GPR6, NELL1, MRPL35, PGLYRP4, FASTKD5, GALNT5, EXOC3L4, AMACR, MEGF8, NUDCD3, LRP12, C8orf74, FGF23, FREM3, TTLL4, ZFR, DISC1, DYTN, RELT, SEC24A, ZNF568, LRRIQ4, NEDD1, HOXD4, CTSO, ID3, BSPH1, NCAPG2, OR52N4, ZNF528, B3GNT7, ZNF415, ZNF354C, GPATCH2, PGBD1, OR10A4, IGSF21, FAT2, DDX60L, GOLGA4, SULT1B1, PIAS3, GPC4, EPHA4, PAPLN, SLC10A6, SLC5A7, ORC1, ANKAR, MKKS, OLFM2, IRF9, RCAN2, FMO4, SLITRK5, LRRN4, NUAK1, LCA5, CCDC33, SHPK, KRT71, TXNDC11, TET1, PLOD3, PRDM13, MIIP, PTPRN2, E2F3, GAST, SLC16A1, SDCCAG8, ZFAND4, AGPAT3, ZNF268, FAM219B, ALS2, NUDT22, PMPCB, OR51M1, ATP8B4, PPP1R3A, KCNK5, GARIN6, ODF2, LIPE, F13A1, MPST, CCDC141, PTPN12, HDAC9, SMPD2, IGSF9, ST6GALNAC6, IFIH1, TMCO5A, PNPLA1, POM121L2, IFNAR1, PHF12, MPO, NAP1L3, STING1, HHAT, HGFAC, DDX43, NUTM1, TMEM161B, PILRB, KIDINS220, BCAR3, ASAH1, MIA3, OR4S2, MACC1, KIAA0753, G2E3, BMP3, RNF133, SLC22A10, GOLGA5, PRODH2, OR2AE1, FOXRED1, BAAT, SAMSN1, SPATA21, RPAP1, ESPL1, PIGR, KLHL5, ALG1, CPAP, MOGAT1, NKTR, SYNGR2, PHF1, GBP6, HCFC2, ARHGAP19, CCDC14, OR2V1, TDRD7, PKD2L2, THAP8, ZNF20, KNTC1, TTLL11, LAMB2, ZBTB9, THBS3, MPDZ, TSGA10, GSDMB, DGUOK, TINAG, AFG2A, XRRA1, TAPBPL, FOLR2, PSD2, TMC7, CEP126, MAGI3, NAA16, SYCP1, TYK2, GGH, OR1A2, ITPRIPL1, CHAF1B, LNX2, PANX1, IARS1, CCDC150, AGK, NUP62, IFNAR2, POLN, ZNF165, MARVELD3, IRAG1, ETV1, SEMA4D, NXNL1, DOCK4, SEMA3D, UBQLNL, AP5M1, ZNF805, MPHOSPH9, DNAH3, UAP1L1, LRRCC1, MICAL1, CCDC88B, CLEC3A, H4C7, DAOA, ZNF284, SNAP47, HEATR5A, VN1R1, WDR19, APOL2, RNF17, PYGO2, MTBP, SMARCAD1, TMPRSS13, FAM107B, GREB1L, VWA3A, USO1, NOC3L, ZYG11A, GTF3C3, USPL1, TEX9, TTC17, CD163L1, CCDC142, BLTP3B, NPAT, STAU1, SCFD2, SPZ1, C19orf67, ATP8B1, PUS7L, MACF1, ACOXL, RPS6KC1, MGAT5, ZNF646, OR51D1, CHID1, LRSAM1, KDM3B, TMEM177, ZNF267, HIVEP1, IL32, CSNK1A1L, PON2, TSR1, KRT26, MERTK, ARSB, KIF11, SCFD1, ZNF616, LRIF1, PTCRA, KIF24, PEAK1, CCDC89, CYP27C1, ADRA1A, SEPSECS, MTMR8, MOGS, SP110, WEE2, OR5AP2, PXMP4, TRAP1, SOCS2, APOB, MTMR2, MISP, EIF4G1, KDM2A, OR5B17, SPARC, TMEM45B, TBC1D5, RUSF1, CCDC77, VSIG8, TRMT6, DDX53, KBTBD8, ZDHHC13, EIF2AK3, EPS8L1, TANC2, FUCA2, CBX8, HLX, STS, EXD3, PADI4, OR13C3, MOGAT2, SIRT2, SH3BGRL, OR2T10, ARL16, ZNF394, AFM, GOLGB1, TMC8, TACR3, HFM1, ALPK1, MFSD6, IRAK2, PLEKHA6, B3GNT2, TGFB1I1, SETBP1, CHAF1A, PALLD, DPYD, SLC29A1, ZNF117, KLK15, ZSCAN2, KCNC4, AIMP1, IQGAP3, ADAMTS5, WDR27, PARP3, PCNT, ANKZF1, ZNF614, DRC10, YEATS2, DLC1, D2HGDH, INHBC, SI, ZNF711, IL38, SYTL4, WDR87, EFCAB13, EFCAB6, ZNF45, RRP9, UTP23, LARP1, NFATC2IP, DSG1, USH2A, OR6M1, LMAN1L, AK9, AGXT, NTAQ1, ZNF99, GSTO1, FANCC, ZNF214, ZNFX1, SUCLA2, CUBN, ZDHHC4, AARS2, MMP27, CHD6, PDE12, CENPQ, SLC27A4, TGM6, N4BP1, NAALADL2, DDX52, USP29, PCYOX1L, BRDT, AHR, DYRK3, ATXN1L, OTOG, FREM2, DNAH6, PLOD2, LIPI, ZNF566, OLFM4, OR2A12, ICE2, PPP2R1B, TAS2R38, MIS18BP1, CUL9, SLC35F2, SETD2, ERCC6L2, MKRN1, TEX10, FASTKD2, MFSD8, ZNF365, PSMD5, KLF11, ECT2L, PPP1R9A, RPGR, LYLDT1, MTIF2, MYO1A, RNF170, ADH7, DACH2, PCCA, TTLL7, MMP19, DST, EPHA3, SERPINA3, ERLIN1, DNAJC13, RPL10L, MMS22L, GABRA1, NTN5, KCNU1, KCNN3, SERPINA10, COL10A1, ATP10D, FNIP1, TGOLN2, MCMDC2, ANKRD34B, HMX2, ADGRB3, MEPE, ST18, CETN1, AMOT, ALOXE3, SDF2L1, RSBN1L, ROBO3, CPNE3, CHST12, SYNPO2, TECTA, LRCOL1, OBSL1, CLK1, SPATA31E1, ULBP1, ADAT1, GEM, STAT4, USP34, HSPA2, KIF20B, CAP2, CRACD, SLAMF1, RPS6KA6, ZFP3, SANBR, ZPR1, CASP8, OR4D10, PKHD1L1, URB2, CRTC2, ZNF101, LENG1, CD164L2, PPRC1, TMEM201, ZBTB21, ASTN1, TRIM36, IFT172, PRR32, PIWIL3, SPHKAP, OR4D6, CPD, ELMO3, WDR35, CNTRL, PPFIBP2, IST1, ATP13A5, BAIAP3, CFAP65, ANKRD26, EXPH5, TRMT11, SLFN12, GART, PPP2R3A, KDM3A, ZNF250, ZNF138, RMP24, USP45, FRMPD2, KRT82, PRR14L, CAMTA2, MRGPRX3, ATXN3, RPAP3, TSPYL6, ZBBX, INPP5B, ARSJ, LRRIQ3, CFAP36, ZNF519, SACS, MARCHF7, CYP4F8, PHF14, TAF1A, PAN2, CNGA1, FBXO46, NAPSA, ZNF391, TIGD3, ZNF732, C2, ZNF134, GRM2, IDE, GPC6, ANKRD7, KDR, CFB, MRPS9, LRIG1, RAB11FIP5, TBPL2, BRD8, NOPCHAP1, ZDHHC20, SLC5A2, SUSD5, USP6, KRT4, TMEM131, TRIM42, DZIP1L, ARFGAP2, PLA2R1, TLR5, POMK, GBP4, CFAP54, PYROXD2, NLN, OR2AK2, CCL24, TIGD4, PTPRJ, NYNRIN, ZNF599, TEP1, TOR2A, ABCC2, MRPS22, SP3, KIF15, TACR2, ZNF263, NLRX1, ANGEL1, DNAH5, RNF223, DIXDC1, OR10Q1, NLRP10, TDRD12, KCNK13, ZNF564, ZFYVE16, CFAP43, NUFIP1, COL9A2, PLEKHF1, ALG2, TLL2, JMY, CCDC185, SPATA25, TERF2IP, FRMPD1, SDR9C7, VSTM1, SLC7A6OS, TPR, PYGM, DBF4, SEC23IP, PPIG, RGSL1, FBXW12, SGSH, PPT1, DNAH7, TRPM1, EHHADH, IQCC, HNF1B, GABRA4, ANKRD61, SLFN12L, TMEM43, ITGA8, HYLS1, ZBTB41, COBLL1, STMND1, SKIDA1, TLN1, ORC3, SDHB, DMTF1, KRABD3, PGBDF, PLXNA2, SLFN14, OR52A1, MUC4, HEXB, SUCO, TDO2, GNPAT, ENPEP, SLC30A8, FLRT3, PAFAH1B2, ACSM6, PARD3, PDP2, KLF1, OR1J4, SEC31B, GPRIN3, SLX4IP, GTPBP3, WDR72, CCL15, SUPT20H, MTUS2, DNLZ, OR4D11, FBXL19, SYPL2, NDOR1, CASQ1, KAZALD1, HAVCR2, ZNF804A, ZNF12, BRINP2, IGSF22, PDZD8, GPLD1, SNX4, SGCB, OR9G4, A4GNT, FBXO11, CACNA2D2, OR3A1, GALNTL5, POLK, DHRS12, OR5F1, MTMR10, EXOC8, GPR158, SERPINE1, MAN1A1, NNT, GMNN, TEFM, HTR2B, UBR4, ASB9, TMEM39A, EFR3A, ROS1, ZNF530, DELE1, SLC35F6, ASPH, CCDC80, OR4K17, FER1L5, CEP350, IDO2, JMJD6, DOCK3, L3MBTL1, DOP1B, PTBP3, SMC6, ABCA1, SLX4, BPIFB1, SLCO5A1, CPLANE1, COA6, OR8H1, PIGU, ERC1, AOX1, EDA2R, CCDC166, LIMA1, XKR3, KIAA1328, SAG, ZAR1, MAP10, SLC52A2, ZNF607, CLHC1, SLC25A32, SVEP1, NFATC3, RARS1, ACKR1, RANBP6, AP4E1, ZNF860, GBP5, ATP6V0D2, DUSP5, OR1D2, THBD, NIPBL, GUCY2C, PTPN3, MRGPRX2, SPEN, HSPA4L, LYPD2, BLTP1, SHCBP1, BLTP2, PARP14, MLH3, OR51Q1, NDUFS8, DRC3, SLFN5, ZNRF4, CDX2, ADGRF3, TRIL, RNF10, ZNF783, ASIC5, TARBP1, CEACAM19, OR10V1, C14orf39, HAAO, FRYL, CDH19, ZNF273, STIL, MATR3, SLC2A9, VPS50, EOGT, OR4K1, BTN1A1, CALCRL, SLC24A1, DAW1, KIF2A, APOBEC3B, UBR1, TEKT5, NSUN6, ZNF382, GPATCH3, CD7, ZNF75A, SLC39A13, CALU, DDX18, SMC1B, MORC4, ICE1, IFNA2, RIPK2, ABCA5, NCAPD3, IZUMO4, DDHD2, WNT2, NLRP1, GMNC, EMILIN2, EFCAB12, MUC13, SNX31, UNC13C, SLC43A3, PFKM, TLR4, NOA1, ASH1L, CDC6, ZNF718, LARP1B, LY6G6F, PIH1D2, TMEM176B, FANCG, PCDH1, HSPBAP1, ZNF608, MTCL2, VPS37C, NPBWR1, GLMN, DAB2IP, NRAP, LRP2, KLHL9, ZNF106, TGS1, SLC33A2, WBP2, EGLN1, DOCK9, ZNF283, FAM186B, CWF19L2, SAMD9, SIM1, STON2, ANKRD30A, PLCZ1, ARMC3, CLGN, KHNYN, KCNJ10, HAUS4, CEP192, AGFG2, RAD18, CREB3, ITGB5, EXOSC4, USP44, IBSP, ZNF445, SPTBN5, NSD1, OR52W1, TCP11, THBS4, ZNF274, NEK3, F2RL2, ZNF681, MAPK9, CHD9, ZGRF1, USP53, PPP1R26, ZNF44, NBEAL1, HIPK3, ZNF830, TASOR, PPP2R3C, CENPW, HIPK4, SLC46A3, PRMT9, ZNF774, BRICD5, ZNF571, CEP43, RSAD2, CNKSR1, ZCCHC4, CEBPZ, FLVCR1, ANKRA2, FARP2, RFX5, OR5T2, LOXL1, TSPYL1, MGAM2, SLC15A1, SMPDL3B, DSCC1, PUM3, PITPNM2, ARHGEF5, ZNF527, IQCH, HEPH, JSRP1, MTERF3, NRDE2, TM7SF3, CHRNB2, SLC45A2
